Gene lists read by software from the paper's tables and supplementary files (Rummagene). Names were converted to human gene symbols, whatever the organism studied; row order is not kept.

Genes (14): CFTR, SLCO1B1, UGT1A1, TPMT, CYP2C9, CYP2C19, IFNL3, NUDT15, CYP4F2, CYP2D6, CYP3A5, DPYD, VKORC1, CYP2B6
Column: v1.xml-Table_1-Unnamed_0

Paper: PMC8144239
